Paper: PMC12248208
Source: Rummagene, which extracts columns of genes from supplementary tables. Genes are given as human symbols even where the study used another organism, and not in the table's order.

Column: bmjgast-12-1-s001.pdf-7-Gene
Genes (14): ABCG8 EPHA2 FCGR2B GSTM1 IL38 IRS1 LEPR MERTK MTARC1 OR2B11 PRUNE1 SLC30A10 SRM TBC1D8

Column: bmjgast-12-1-s001.pdf-8-PPARG
Genes (38): AKNA ANO5 BRD3 CCND2 CDH6 CDK6 CDKN1A CX3CR1 DLG5 EFNA5 ELF1 ERLIN1 FEZ1 FNIP1 FRK GPAM HFE HKDC1 HLA-DPB1 HSD17B13 IFT80 IRS2 KLRC1 KRT8 LEKR1 NINJ1 P2RY2 PANX1 RSPO3 SH2B3 SLCO1B3 SOX4 SOX6 TNFSF10 TNKS TRIB1 VEGFA ZNF827

Column: bmjgast-12-1-s001.pdf-9-PNP
Genes (33): ANPEP APOH APOL3 ATP8B1 BCL2 CD276 CFL2 CHEK2 CYP4F2 DGLUCY DNAH2 DYNLRB2 ELL HNF1B HPR IL32 IRF2BPL LIPC MAF MMP15 MYH7B NEDD4L PEPD PNPLA3 PTBP1 SERPINA1 SHMT1 SLC2A4 SPTLC3 TCEA2 TGFB1 TJP3 VCPKMT
